Paper: PMC3962455
Gene lists read by software from the paper's tables and supplementary files (Rummagene). Names were converted to human gene symbols, whatever the organism studied; row order is not kept.

Column: pone.0092853.s008.xlsx-Sheet1-Unnamed_0; pone.0092853.s008.xlsx-Sheet1-Unnamed_7
Caption: with Gltn for 3 or 4 days (Fig. 3a, full data set shown as **Table S1**)  MDA-MB-468 fold change (Gltn/Ctl), shown in Fig.3 . (XLSX)  Click here for additional data file
Genes (187): GUSB, ITGB1, PIK3CA, CXCL8, RARA, BCL2L1, MTA1, SERPINE1, DAP3, MLH1, CYP1A1, TNFSF10, FANCG, CAV1, TYMS, LCK, TIMP3, FAT1, FOS, HSP90AB1, GADD45A, CDKN1A, OGG1, PDGFRA, SFPQ, TGFBR3, PGK1, LIF, CDKN2C, TAL1, AKT2, TNFRSF10B, NF1, IGF1, IGFBP3, WNT10B, CDKN2B, HMMR, FGFR3, NQO1, TGFA, ETS1, TFRC, MYBL2, WT1, ERBB3, ERBB2, CTNNB1, IRF1, PTGS2, JUNB, PTPN11, CCNA2, NUMA1, CHEK1, KRAS, HIF1A, CCND1, PML, BCL6, HRAS, ABL1, KIT, MMP9, IFNGR1, TNFRSF1B, BCL3, FOSL2, AREG, PLAT, ETV1, ERCC2, TGFBR2, CCN2, PPARG, CDK16, CLTC, PRKAR1A, REL, BLM, RRM1, BCL2, DEK, CSF3R, STAT3, TIMP2, BCR, MSH6, PLA2G2A, TYRO3, EPS8, CASP2, PTK7, MYB, CDK2, XPC, BRCA2, FYN, MSH2, NRAS, CDH1, CEBPA, SIAH1, XRCC5, JUN, TP53, BMI1, CDC25B, KDR, STAT1, PDGFA, ETS2, KMT2A, COL1A1, BRAF, TOP1, TPR, EGR1, MET, CCNE1, E2F3, FGFR2, NPM1, EGF, HPRT1, EGFR, FGFR1, FOLR1, TGFBI, MAP3K8, CDC25C, CDK4, LMO2, FGFR4, HDAC1, CCND3, MYCN, TFDP1, TOP2A, PLAUR, ETV6, RAD54L, LYN, GAS1, IGFBP6, IGFBP2, DAPK1, APC, MUC1, MST1R, PTHLH, WFDC2, MYC, PTEN, SOD1, MMP14, BRCA1, NTRK2, CSK, S100A4, TIMP1, BIRC2, YY1, FGF2, MCL1, TGFB1, MAPK10, TFE3, SYK, MMP2, E2F1, PCNA, CD44, TNF, TUBB, CDKN2A, GAPDH, RAF1, GRB7, PIM1, AR, PTPRG, LAMB1, CDK6, YES1, NOTCH1, BIRC5

Column: pone.0092853.s008.xlsx-Sheet1-Unnamed_5
Caption: with Gltn for 3 or 4 days (Fig. 3a, full data set shown as **Table S1**)  MDA-MB-468 fold change (Gltn/Ctl), shown in Fig.3 . (XLSX)  Click here for additional data file
Genes (43): FGF1, IL1B, FLT1, GNAS, FAS, MMP1, NGFR, RET, CXCL9, FRZB, TEK, FGR, ERBB4, HCK, CSF3, IL4, ABCB1, NTRK1, LMO1, DLC1, GATA1, IL1A, CSF1R, NTRK3, CD34, RB1, CCND2, MMP3, IL6, TERT, THPO, ESR1, ATM, FLT3, AKT1, PLG, L1CAM, ERCC4, MYCL, PDGFRB, WNT1, CDH11, MPL
